Paper: PMC12077161
Source: Rummagene, which extracts columns of genes from supplementary tables. Genes are given as human symbols even where the study used another organism, and not in the table's order.

Column: mbio.03654-24-s0001.xlsx-Summary_Literature_Research_Rec-gene
Genes (304): HMGA1 SPTAN1 EIF5B IQGAP1 MCAM MCCC1 EFNB1 RRBP1 HSPA9 LRRC59 NCCRP1 ITGA5 UBA1 BUB3 NOTCH1 VDAC2 PODXL RPS27A ALDOA VAT1 XRCC5 PRKDC HSP90AA1 U2AF2 SNRPD2 SERPINH1 PTBP1 TUBB6 HSPD1 TRIM28 LAMC1 DDX5 SRSF6 MARCKS ENO1 H1-2 HLA-C AZGP1 PKP1 MMRN2 CALR GNB1 RPN1 RBM39 CALML5 PARP1 PGK1 ARG1 CS VIM ADAM9 XRCC6 IFI16 ACTB KARS1 SRP68 PCCA TPM3 MSN NUCLEOLIN TCP1 DSG1 TUBB4B CANX CAT COPA SLC16A3 ATP5F1B TUBB RPL17 SERPINB12 MYL12A S100A9 RPS26 DSC1 SQOR HSP90B1 DHX9 SERPINB3 CPSF6 CCT3 CAV1 TFRC PDIA4 PSIP1 CAVIN2 VAPA MET PLOD2 ATP5F1A IARS1 PTMA EIF4A1 RPL13A SEPTIN9 YWHAZ PKM CDH5 KRT2 SERPINE1 CTSD S100A7 LDHB MATR3 RBMX PLEC GNAI2 IMPDH2 ATAD3A ERP44 PDIA3 NECTIN2 RPL36AL MX1 SRP14 CSTA ALCAM DDX46 STOM MX2 RBM17 RANBP2 PPIB ATP1A1 HSPA1B ANXA1 TGM1 EIF2S3 HMGB2 KPLCE ANXA2 HADHB RPL26 SEPTIN7 RPLP0 RHOA CFL1 PCBP1 SRSF1 ACACA NRCAM MKI67 TLN1 SMARCA5 HNRNPM CD109 ITGA6 HLA-A CLTC CAPZA1 ISG15 ATP1B3 DDX21 F11R CAVIN1 MYO1C TXN TUFM TKT TXNDC5 FLNB PRDX2 ACLY H1-10 RAN PECAM1 EPHA2 FABP5 ANPEP CALD1 U2AF1 HP1BP3 AKAP12 TGM2 HADHA LDHA TEK LCN1 FN1 KTN1 GAPDH CAP1 MAP1B MCM3 HNRNPD CD44 FSCN1 VDAC1 ACTN4 SLC25A5 JUP LMNA PDIA6 GANAB H4C1 CD55 DLST FEN1 MELTF RACK1 SLC25A3 CD46 PLXNA2 HNRNPA2B1 CD93 H2BC21 PCCB PCDH1 RARS1 SLC16A1 MDH2 HSPA5 RTCB PAPSS2 PLAUR EPRS1 DLAT EEF1D ITGB4 HBB KPRP ACOT7 TRIM25 HNRNPK HLA-B CCT7 CKAP4 NT5E EEF2 ITGA2 CDSN MYH10 SERBP1 FLNA PSMA1 SPTBN1 SLC3A2 PRDX1 HSP90AB1 DSP PRPF19 HSPB1 ATP1B1 SBSN EIF2S1 HMGB1 GOT2 PHB2 ELAVL1 FLNC ITGA3 DBT HNRNPU PABPC1 MYH9 TOP1 PDLIM1 ENG PVR ATP2A2 MAP4 P4HB ERLIN1 HNRNPA1 SFPQ DARS1 TGM3 NPM1 SNRPD3 PPIA TPI1 AIMP1 HNRNPH1 ICAM2 NUDT21 CASP14 VCP DDX3X PTK7 B2M ECE1 EIF2S2 EEF1A1 CCT2 TUBA1B NUMA1 TPM4 NONO CALU EEF1G PRKCSH SRSF3 HSPA8 RCN1 PC AHNAK HSPA4 H1-5 ITGB1 STAT1 VCAM1 CTNNB1 KHSRP BLMH

Column: mbio.03654-24-s0002.xlsx-Iono_down_regulated_targets-Unnamed_1
Genes (43): ITGB4 NRCAM HLA-A MCAM PECAM1 NOTCH1 CDH5 ADAM9 ACACA CD109 NUMA1 NT5E ALCAM VCAM1 FN1 MET AHNAK ATP1B1 ENG CD44 ITGA6 CD93 SLC16A3 PLXNA2 NECTIN2 MELTF PTK7 MYH10 MMRN2 PCDH1 PLAUR F11R SLC3A2 ICAM2 STOM CD46 PSIP1 EFNB1 HLA-C ITGA3 ANPEP H1-5 MKI67

Column: mbio.03654-24-s0002.xlsx-Ami_down_regulated_targets-Unnamed_1
Genes (55): MCCC1 RPL36AL CD55 MET ITGA2 MKI67 PTK7 TFRC MELTF FN1 ATP1B1 NUMA1 PCDH1 SERBP1 MYH9 CDH5 ANPEP H1-5 VCAM1 MYO1C PLXNA2 NOTCH1 TOP1 TEK ITGA5 ADAM9 CD46 PCCA MMRN2 F11R CD44 PTMA PCCB PSIP1 ITGA3 RPS26 MCAM CD93 ITGA6 MYH10 PC ECE1 DLAT NRCAM ICAM2 ALCAM EPHA2 EIF2S2 ACACA PVR PECAM1 MYL12A NT5E PLAUR CD109

Column: mbio.03654-24-s0002.xlsx-bToxin_down_regulated_targets-Unnamed_1
Genes (18): MYO1C CTNNB1 NRCAM NT5E PLAUR PTK7 CD93 NECTIN2 ANPEP MELTF PKP1 CD55 MET FN1 NOTCH1 PTMA CD109 LAMC1

Column: mbio.03654-24-s0002.xlsx-down_regulated_in_all_condition-Unnamed_2
Genes (11): NRCAM FN1 NT5E CD93 NOTCH1 MET PTK7 MELTF CD109 ANPEP PLAUR

Column: mbio.03654-24-s0002.xlsx-down_regulated_in_6_of_9_repl-Unnamed_2
Genes (16): NOTCH1 ANPEP CD109 MELTF MYH10 CD55 FN1 MET PLAUR NECTIN2 NRCAM ICAM2 ADAM9 NT5E PTK7 CD93
